Paper: PMC10873154 (part 3 of 4)
Gene lists read by software from the paper's tables and supplementary files (Rummagene). Names were converted to human gene symbols, whatever the organism studied; row order is not kept.

Column: mmc2.xlsx-Kidney-TC
Genes (995): A2M, ABAT, ABCB1, ABCB8, ABCF2, ABHD11, ABHD14B, ABL2, ABLIM3, ABR, ACAA1, ACAD10, ACKR3, ACSS2, ACTA2, ACTR1A, ACVRL1, ADAMTS15, ADAMTS4, ADAMTS5, ADCY3, ADGRA2, ADGRA3, ADGRF5, ADGRL1, ADGRL4, ADM, ADORA1, ADSS1, AFAP1L1, AIF1L, AIFM1, AKAP1, AKR1B10, AKR1C1, AKR1C2, AKT2, ALAS1, ALDH2, ALDOC, ALS2CL, AMACR, ANAPC11, ANGPT2, ANGPTL4, ANKRD52, ANKS3, ANO1, ANO6, ANTXR2, ANXA11, ANXA7, AOC3, AP2B1, AP3D1, AP3S1, APBB2, APEH, APLN, APLNR, APLP2, APOL3, APOL6, APOLD1, ARAP3, ARCN1, ARHGAP27, ARHGAP31, ARHGAP42, ARHGDIA, ARHGDIB, ARHGEF15, ARHGEF17, ARHGEF6, ARL15, ARL2, ARPC1B, ARRDC1, ARRDC3, ASAP1, ASRGL1, ATG9A, ATL3, ATP13A1, ATP5F1B, ATP5MC1, ATP5MC3, ATP5PD, ATP6V0A1, ATP6V0C, ATP6V0E2, AXIN1, B4GALT5, BAMBI, BAP1, BARX2, BAX, BBLN, BBS2, BCAR1, BCAT2, BCL2L1, BCL6B, BCL7A, BCL7B, BDH1, BICDL1, BIN1, BLCAP, BNIP3, BNIP3L, BST2, BTBD3, BTN3A1, BTN3A3, BTNL9, BUD23, C1QBP, CA9, CACFD1, CADM4, CALCRL, CALD1, CAMLG, CAPG, CAPN1, CAPN5, CARD8, CAV1, CBX6, CCAR2, CCND1, CD248, CD34, CD36, CD93, CDC42BPG, CDH11, CDH13, CDH5, CDK18, CDK19, CDK5RAP3, CDON, CDR2, CDR2L, CEMIP2, CEP170B, CES3, CES4A, CETN2, CHCHD3, CHDH, CHL1, CHMP1A, CHP1, CHST15, CHSY1, CHTF8, CIAO3, CIAPIN1, CISD3, CITED4, CLCN7, CLDN1, CLDN3, CLDN4, CLDN7, CLDND1, CLEC14A, CLEC16A, CLEC18B, CLEC3B, CLSTN2, CLUH, CNOT8, CNP, CNTN6, COA3, COASY, COBL, COBLL1, COG4, COG8, COL15A1, COL23A1, COL4A1, COL4A2, COL5A2, COL5A3, COL6A3, COPG2, COPS2, COPS7A, COQ4, COQ9, CORO1B, COXFA4L2, CREB5, CRKL, CRLS1, CRMP1, CRYAB, CSNK1D, CSPG4, CTSA, CTSC, CTTN, CUEDC1, CUL4B, CUX1, CXCL10, CXCL16, CXCL9, CXCR4, CYB561, CYB5A, CYB5B, CYBC1, CYGB, CYP2J2, CYS1, CYYR1, DAAM2, DAG1, DARS1, DBN1, DBNDD1, DCAF11, DCAF7, DCBLD2, DCHS1, DCTN2, DCTPP1, DCXR, DDAH2, DDR1, DDR2, DEF8, DENND5A, DEPP1, DGLUCY, DHX30, DIAPH2, DIPK2B, DIRAS2, DLC1, DLD, DLL4, DNAH11, DNAJA3, DNAJC5, DNM1, DOCK10, DOCK6, DOCK9, DPP3, DPYSL2, DPYSL3, DR1, DUS1L, DUSP1, DUSP3, DYNC2LI1, DYNLL2, DYSF, EBF1, ECI1, EDN1, EDNRA, EFTUD2, EGFL7, EGFR, EGLN1, EGLN3, EHBP1, EIF2A, EIF2AK1, ELAC2, ELF3, ELK3, ELL2, ELMO1, EMC10, EMCN, EMP2, ENG, ENKD1, ENPP1, ENPP2, ENPP3, ENTPD1, ENTREP2, EPAS1, EPB41L1, EPS8L1, ERAL1, ERBB2, ERG, ERGIC1, ERP29, ERRFI1, ESAM, ESM1, ETS1, ETS2, EVC, EVPL, F2R, F2RL3, F8, FAAP100, FABP7, FAM13A, FAM171A1, FAM234A, FASN, FASTK, FASTKD4, FBN1, FBRSL1, FBXL3, FBXL5, FCGR3A, FCN3, FCSK, FDXR, FEM1C, FHIP2B, FIBIN, FLI1, FLII, FLOT2, FLRT3, FLT1, FLT4, FLYWCH1, FMNL3, FOLH1, FOXC1, FOXJ3, FOXN3, FOXP4, FRZB, FTSJ3, FUT8, FYN, G6PC3, G6PD, GAA, GAK, GALNT11, GALNT15, GASK1B, GATD1, GBP1, GBP4, GDE1, GIMAP4, GIMAP6, GIMAP7, GIMAP8, GIPC1, GIT2, GJA4, GJA5, GJC1, GLB1, GLDC, GLIS2, GLOD4, GNPTG, GOT2, GPC4, GPR176, GPR4, GPRC5C, GPS1, GRB10, GRB2, GRB7, GRIK3, GRN, GSN, GSS, GSTA1, GSTA2, GSTK1, GTF3C1, GUCY1A1, GUCY1A2, GULP1, HCFC1, HDAC11, HEBP1, HECW2, HEG1, HEYL, HGS, HILPDA, HIP1R, HLA-E, HMCN1, HMGB3, HMGCL, HNF1B, HNMT, HOGA1, HOMER3, HOXA3, HPCAL1, HPS3, HS3ST1, HSD17B10, HSPBP1, HSPG2, HTRA1, ICMT, IDH3B, IDH3G, IDO1, IFI44L, IFIT3, IFT140, IFT22, IGFBP3, IGFBP5, IGFBP6, IL17RD, IL6ST, IMMT, INHBB, INSIG2, INSR, INTS1, IQCE, IRAG1, IRF5, ISCU, ITGA1, ITGA3, ITGA4, ITGA5, ITGA8, ITGA9, ITGAV, ITGB6, ITGB8, ITM2B, ITPA, ITPRIP, IVNS1ABP, JAG2, JAM3, JCAD, JMJD8, JUP, KAZN, KCNE3, KCNE4, KCNK3, KCNN3, KCP, KCTD2, KCTD20, KDR, KIF1C, KLF5, KLHL5, KMO, KRABD3, KRT7, KRT8, KSR1, LAMA4, LAMB1, LAMC2, LAPTM4B, LBH, LBP, LCN2, LCP2, LDB2, LDHA, LDHB, LDHD, LDLRAD4, LEPROTL1, LGI4, LHFPL6, LHPP, LLGL2, LMAN1, LMTK2, LOX, LOXL2, LPCAT1, LRP10, LRPAP1, LRRC32, LRRC8C, LRRFIP2, LRRN4, LSM4, LYPLA2, LZTS1, LZTS2, LZTS3, MAL, MAL2, MANEA, MAP3K20, MAP3K7CL, MAP4, MAPK1, MAPKAPK3, MAPRE2, MARCHF9, MBNL1, MBOAT7, MCAM, MCM3, MCRS1, MCU, MDH1, MDH2, MED24, MEF2A, MEF2C, MEF2D, METTL27, MFGE8, MGAT3, MGAT4B, MICU1, MID1IP1, MIEN1, MLF2, MMP15, MMRN2, MON1B, MRAS, MROH1, MRPL10, MRPL12, MRPS23, MRPS25, MRPS26, MRPS7, MSI2, MSRB1, MVP, MXI1, MYCT1, MYLK, MYO1B, MYO1D, MYO5B, NAA60, NAGLU, NBL1, NCS1, NDRG1, NDUFAF3, NDUFB2, NDUFS2, NDUFS8, NDUFV1, NES, NETO2, NEU1, NEURL1B, NF2, NFASC, NGFR, NHERF2, NHSL3, NID1, NMT1, NOTCH3, NOTCH4, NPAS2, NPLOC4, NPM1, NPRL3, NPTX2, NR3C1, NRIP2, NRN1, NRP1, NRP2, NSMF, OAF, OAS2, OAZ2, OCIAD2, ODC1, OGDHL, OLFML2A, OLFML2B, OLFML3, OPLAH, ORMDL3, OSBPL10, P2RY8, P4HA1, P4HA2, P4HTM, PAG1, PAK4, PAPLN, PAPPA, PARP3, PAX8, PCCB, PCDH12, PCDH17, PCGF2, PCNX3, PCOLCE2, PCSK1N, PCSK6, PCYT2, PDAP1, PDE2A, PDE3A, PDGFB, PDGFRB, PDHA1, PDHB, PDIA5, PDK1, PDK4, PDZD2, PEA15, PEAK1, PEAR1, PECAM1, PER2, PGAM5, PGAP6, PGD, PGF, PHB1, PHKA2, PHYHIPL, PIEZO2, PIGQ, PIGR, PIK3R3, PIP4K2C, PITPNA, PITPNM1, PITRM1, PKP4, PLA2G15, PLCB1, PLCD3, PLEKHA2, PLEKHG1, PLEKHG2, PLEKHG3, PLEKHH1, PLEKHH2, PLIN2, PLN, PLPP1, PLPP3, PLS1, PLVAP, PLXDC1, PLXNA2, PLXNB1, PLXND1, PMPCA, PNCK, PNMA8A, PNPLA6, PNPO, PODXL, POFUT4, POGLUT3, POLDIP2, POR, PPFIA4, PPIC, PPL, PPM1F, PPM1H, PPP1R3B, PPP1R3C, PRDM1, PRDX1, PREX1, PREX2, PRIMA1, PRKCA, PRKCH, PRR15L, PRSS23, PSKH1, PSMB6, PSMC5, PSME3, PTH1R, PTHLH, PTPN23, PTPRB, PTPRD, PYGB, QARS1, QKI, RAB34, RAB36, RAB5C, RABL6, RALY, RAMP2, RAMP3, RAP1GAP2, RAP2A, RAPGEF5, RASGRF2, RASGRP3, RASIP1, RASSF2, RBM15B, RBP7, RBPJ, RBPMS, RCC1L, RELN, REN, REPIN1, RESF1, RFLNB, RFNG, RFTN1, RGCC, RHBDD2, RHBDF1, RHOJ, RHOT2, RHPN1, RIGI, RNF167, RNH1, RNPS1, ROBO4, RPS6KA1, RPTOR, S100A6, S1PR1, S1PR3, SACK1H, SARAF, SATB2, SCAMP4, SCAP, SCARA3, SCARB1, SCD, SCN4B, SCRIB, SCRN1, SCRN2, SDSL, SEC14L1, SEC24D, SEMA3B, SEMA3G, SEMA5B, SEMA6B, SEPTIN4, SERPINE1, SFN, SGSM2, SH2B1, SH2B3, SH2D3C, SH3GLB1, SHANK3, SHISA5, SHKBP1, SHMT1, SHROOM4, SHTN1, SIPA1L2, SLC12A9, SLC15A4, SLC16A1, SLC17A4, SLC25A11, SLC25A23, SLC25A39, SLC27A4, SLC2A3, SLC2A5, SLC2A9, SLC35B2, SLC35H1, SLC39A11, SLC39A13, SLC39A14, SLC39A4, SLC41A3, SLC43A3, SLC44A4, SLC47A2, SLC4A2, SLC6A20, SLC6A3, SLC7A2, SLC8A1, SLFN11, SLIT3, SMARCA4, SMARCD1, SMARCD2, SMARCD3, SMO, SMPD1, SMPDL3A, SMTN, SMTNL2, SNF8, SOSTDC1, SOX13, SOX4, SPAG4, SPAG7, SPARC, SPARCL1, SPCS1, SPMIP1, SPP1, SPRED1, SPRY1, SPRY4, SPRYD3, SRC, SRP72, SSH2, SSH3, SSPN, ST14, ST8SIA4, STAB1, STC1, STC2, STEAP4, STK17B, STX12, SUCLG1, SUMF1, SUOX, SYNGR1, SYNGR2, SYNM, SYNPO, SYNPO2, TACC1, TACSTD2, TADA3, TAF6, TALDO1, TAX1BP3, TBC1D2B, TBC1D5, TBL3, TCF4, TEK, TERF2IP, TESC, TEX264, TFDP2, TGFBI, TGFBR2, TGIF1, THAP4, THY1, TIE1, TINAGL1, TIPE1, TJP2, TK2, TKFC, TKT, TLR3, TLR4, TM4SF18, TM7SF2, TMC4, TMCC1, TMCC3, TMEM115, TMEM129, TMEM139, TMEM178B, TMEM204, TMEM252, TMEM43, TMEM45A, TMEM51, TMEM91, TMEM98, TMOD2, TMTC1, TMUB1, TNFAIP3, TNFRSF12A, TNFSF13, TNIK, TNIP1, TNS1, TNS2, TOB1, TOMM34, TOR1AIP1, TP53I11, TP53I13, TPCN1, TPD52L1, TPK1, TPRN, TRAF4, TRAF7, TRAM2, TRAPPC1, TRIB2, TRIP6, TRPM4, TSPAN33, TSPAN7, TTC7A, TUFM, TUSC3, TWF2, TXNDC15, UACA, UAP1, UBA2, UBA5, UBAC2, UBE2B, UBE2D2, UBE2H, UBE2I, UBE2J1, UBTF, UNC5B, UNC5CL, UPB1, UQCRC1, UQCRC2, URGCP, USP19, USP22, USP40, UXS1, VAC14, VARS1, VARS2, VASH1, VAT1, VEGFA, VIM, VIRMA, VPS25, VPS4A, VWA5A, VWF, WDR6, WFDC2, WIPI1, WIPI2, WNT5A, WWC1, XPC, XPO5, XYLT2, YEATS2, YIPF5, YKT6, ZDHHC12, ZDHHC7, ZEB1, ZEB2, ZER1, ZMIZ2, ZNF385B, ZNF395, ZNF629, ZNF768, ZYX

Column: mmc2.xlsx-Kidney-GAiN
Genes (986): A1CF, A2M, ABCB1, ABCB8, ABCC9, ABHD11, ABHD14B, ABL2, ACAD10, ACAN, ACAP2, ACAP3, ACKR3, ACLY, ACSS2, ACTA2, ACTG2, ACTR1A, ACVRL1, ADAMTS4, ADAR, ADCY3, ADGRA2, ADGRL4, ADM, ADSS1, AFAP1L1, AKAP1, AKAP13, AKR1B10, AKR1C1, AKR1C2, ALB, ALDH2, ALDOC, AMACR, ANGPT2, ANGPTL4, ANKRD52, ANKS3, ANO1, ANO6, ANTXR2, ANXA11, AOC3, AP2B1, AP3S1, APBB2, APEH, APLN, APLNR, APOB, APOL3, APOL6, APOLD1, ARAP3, ARCN1, ARHGAP27, ARHGAP31, ARHGAP42, ARHGDIB, ARHGEF15, ARHGEF17, ARHGEF6, ARHGEF7, ARL15, ARL2, ARLN, ARRDC1, ARRDC3, ASAP1, ASRGL1, ATG4B, ATL3, ATP13A1, ATP5MC1, ATP6V0A1, ATP6V0E2, ATXN1, AUTS2, AXIN1, B3GNT2, BAMBI, BAP1, BARX2, BAX, BBLN, BBS2, BCAR1, BCAT2, BCL2L1, BCL6B, BCL7A, BDKRB2, BICDL1, BIN1, BIRC2, BMPR2, BNIP2, BNIP3L, BTBD3, BTG1, BTN3A3, BTNL9, BUD23, CA9, CACFD1, CADM4, CALCOCO2, CALCRL, CALD1, CAMLG, CAMSAP2, CAPN1, CARD8, CAV1, CBX6, CBX7, CCAR2, CCDC3, CCDC57, CCND1, CCNG2, CCNY, CD248, CD2BP2, CD34, CD36, CD93, CDC42BPG, CDC42SE1, CDC73, CDH11, CDH13, CDH5, CDK10, CDK18, CDK19, CDK5RAP3, CDKN1B, CDON, CDR2, CEMIP2, CEP350, CES3, CETN2, CHL1, CHMP1A, CHST15, CHSY1, CIAO3, CIAPIN1, CLCN7, CLDN3, CLDN4, CLDN5, CLDN7, CLEC14A, CLEC16A, CLSTN2, CLUH, CNOT6L, CNOT8, CNP, CNTN6, COA3, COASY, COBL, COG4, COG8, COL14A1, COL15A1, COL23A1, COL4A1, COL4A2, COL5A1, COL5A2, COL5A3, COL6A3, COPG2, COPS2, COPS7A, COQ4, COQ9, CORO1B, CPSF1, CRKL, CRLS1, CRMP1, CRTC3, CSDE1, CSNK1A1, CSNK1D, CSPG4, CTBP1, CTNND1, CTSC, CTTN, CUEDC1, CUL4B, CUX1, CXCL6, CYB561, CYB5A, CYB5B, CYBC1, CYP2J2, CYYR1, DAAM2, DARS1, DBN1, DBNDD1, DCHS1, DCTN2, DCTN4, DDAH2, DDR2, DDX6, DDX60, DEF8, DEK, DENND11, DENND5A, DEPP1, DGKD, DHX30, DIAPH2, DIPK2B, DIRAS2, DLC1, DLL4, DNAH11, DNAJC3, DNM1, DOCK10, DOCK6, DOCK9, DOK4, DPP3, DPYSL2, DPYSL3, DR1, DTX3, DUS1L, DUSP1, DYNC2LI1, DYSF, EBF1, EDEM3, EDN1, EDNRA, EFCAB14, EGFL7, EGFR, EGLN1, EGLN3, EHBP1, EHD2, EHD4, EIF2AK4, ELAC2, ELF3, ELK3, ELL2, ELMO1, EMC1, EMCN, EMP2, ENG, ENKD1, ENPP2, ENPP3, ENTPD1, ENTREP2, EPAS1, EPB41L1, EPS15, ERAL1, ERBB2, ERG, ERGIC1, ERP27, ERP29, ESAM, ESM1, ETS1, ETS2, F13A1, F2R, F2RL3, F8, FAAP100, FABP7, FAF2, FAM13A, FAM171A1, FAM234A, FASTK, FASTKD4, FBN1, FBRSL1, FBXL3, FCGR3A, FCN3, FCSK, FDXR, FEM1B, FGA, FGD5, FGG, FHIP2B, FLI1, FLII, FLOT2, FLRT3, FLT1, FLT4, FLYWCH1, FMNL3, FMO2, FOLH1, FOXC1, FOXJ3, FOXN3, FRMD3, FRYL, FRZB, FTO, FTSJ3, FYN, G3BP1, G6PC3, GABRE, GAK, GALC, GALNT11, GALNT15, GARRE1, GASK1B, GBP1, GBP4, GFUS, GGA1, GIMAP4, GIMAP6, GIMAP7, GIMAP8, GIPC1, GIT2, GJA1, GJA4, GJA5, GJC1, GLDC, GLIS2, GLOD4, GNPTG, GOT2, GPR143, GPR176, GPR4, GPRC5C, GPS1, GRB10, GRB2, GRB7, GRIK3, GSN, GSS, GUCY1A2, HDAC11, HEBP1, HECW2, HEG1, HEYL, HGS, HILPDA, HIP1R, HIPK1, HIPK2, HIPK3, HLA-E, HMCN1, HMG20B, HMGB3, HNF1B, HNMT, HOXA3, HP, HPCAL1, HS3ST1, HSBP1, HSPBP1, HSPG2, IDH3B, IDO1, IDS, IFI44L, IFIT3, IFNAR1, IFT122, IFT140, IFT22, IGF2BP2, IGFBP5, IGFBP6, IGFN1, IL1R2, IL6ST, INHBA, INHBB, INPP4B, INSIG2, INSR, INTS1, IP6K2, IQCE, IRAG1, IRF5, ITGA1, ITGA4, ITGA5, ITGA8, ITGA9, ITM2A, ITPA, ITPRIP, JAG1, JAG2, JAM3, JCAD, JMJD8, KANSL3, KAT6A, KAZN, KCNE3, KCNE4, KCNJ16, KCNN3, KCP, KCTD10, KCTD2, KCTD20, KDM3A, KDM5A, KDR, KHDRBS1, KIAA0040, KIF1C, KLF7, KLF9, KLHL5, KMT2E, KRABD3, KSR1, LACTB2, LAMA4, LAMB1, LBP, LCN2, LDB2, LDHA, LDHD, LDLRAD4, LEPROTL1, LGALS8, LGI4, LHFPL6, LHPP, LLGL2, LMAN1, LMO2, LNPK, LOXL2, LRRC32, LRRC8C, LRRFIP2, LRRN4, LSM4, LTBP1, LTBP2, LYG1, LYPLA2, LZTS1, LZTS2, LZTS3, MACROD1, MAML2, MANBAL, MAP2K1, MAP4K4, MAPK1, MAPKAPK3, MAPRE2, MARCHF7, MARCHF9, MBNL1, MBNL2, MCAM, MCRIP1, MCRS1, MCU, MED24, MEF2A, MEF2C, MEF2D, METTL27, MFGE8, MGAT3, MGAT4B, MICU1, MID1IP1, MLF2, MLST8, MMP15, MMRN2, MOB3A, MON1B, MON2, MPI, MPRIP, MRC1, MROH1, MRPL10, MRPL28, MRPS25, MRPS26, MRPS7, MSN, MTREX, MTUS1, MUC20, MVP, MXI1, MYCT1, MYEOV, MYH11, MYH9, MYLIP, MYLK, NAA60, NAGLU, NBL1, NCAM1, NDST1, NDUFAF3, NDUFB2, NDUFS8, NDUFV1, NEK7, NES, NETO2, NEU1, NEURL1B, NFASC, NFKBIZ, NGFR, NHERF2, NID1, NID2, NMRK2, NMT1, NOTCH1, NOTCH3, NOTCH4, NPAS2, NPLOC4, NPRL3, NPTX2, NR2F1, NR3C1, NRAS, NRIP2, NRP1, NUBP2, OAS2, OAZ2, OCIAD2, ODC1, OLFML2A, OLFML2B, OLFML3, OPLAH, ORMDL3, OSBPL10, P2RY8, P4HA1, P4HA2, P4HTM, PAG1, PAK4, PAPPA, PAPPA2, PARP3, PAX8, PCDH12, PCDH17, PCGF5, PCNX3, PCOLCE2, PCSK6, PCYT2, PDE10A, PDE2A, PDE3A, PDGFB, PDGFD, PDGFRB, PDHA1, PDIA5, PDK4, PDLIM5, PDZD2, PEA15, PEAK1, PEAR1, PECAM1, PELP1, PER2, PFKP, PGAM5, PGAP6, PGF, PHB1, PHF3, PHKA2, PHYHD1, PIEZO2, PIGQ, PIK3C2A, PISD, PITPNA, PJA2, PLCB1, PLCD3, PLEKHA2, PLEKHG1, PLEKHG2, PLEKHG3, PLEKHH2, PLN, PLPP1, PLPP3, PLSCR4, PLVAP, PLXDC1, PLXNA2, PLXNB1, PLXND1, PMPCA, PNCK, PNKD, PNMA8A, PNPLA6, PNRC1, PODXL, POGLUT3, POLDIP2, POR, POSTN, PPM1F, PPP1R12A, PPP1R12B, PPP1R16B, PPP1R3C, PPP4R3B, PRDM1, PREX1, PREX2, PRIMA1, PRKAA1, PRKCH, PRMT2IP, PRR15L, PRRC1, PRSS23, PSIP1, PSMB6, PSMC4, PSMC5, PSME3, PTEN, PTGDS, PTGS1, PTH1R, PTHLH, PTK2, PTOV1, PTPN12, PTPN23, PTPRB, PURA, PYGB, QARS1, QKI, RAB34, RAB36, RAB6A, RAB8B, RABL6, RALY, RAMP2, RAMP3, RAP1A, RAP1GAP2, RAP2A, RAPGEF1, RAPGEF2, RAPGEF5, RASGRF2, RASGRP3, RASIP1, RASSF2, RB1, RBFOX2, RBM15B, RBMX, RBP7, RBPJ, RBPMS, RC3H2, RCC1L, RDX, REEP3, REN, REPIN1, RESF1, RFLNB, RFNG, RFTN1, RGCC, RGS12, RHBDD2, RHBDF1, RHEX, RHOJ, RHOT2, RHPN1, RIT1, RMND5A, RNF145, RNF167, RNPEPL1, RNPS1, ROBO4, ROCK1, ROCK2, RPS6KA1, S1PR1, S1PR3, SACK1H, SAFB2, SAP30L, SARAF, SATB2, SCAMP4, SCAP, SCN4B, SCRIB, SDSL, SEC14L1, SEC24A, SEC24D, SEC31A, SEMA3F, SEMA3G, SEMA4C, SEMA5B, SEMA6B, SEPTIN10, SEPTIN4, SEPTIN7, SEPTIN8, SERINC3, SERPINE1, SERTAD2, SGSM2, SH2B1, SH2B3, SH2D3C, SH3GLB1, SH3PXD2A, SHANK3, SHKBP1, SHROOM4, SHTN1, SIPA1L2, SKI, SLC12A9, SLC15A4, SLC16A1, SLC17A4, SLC23A2, SLC25A11, SLC2A3, SLC2A5, SLC35H1, SLC39A13, SLC41A3, SLC43A3, SLC44A4, SLC47A2, SLC4A1, SLC4A2, SLC6A20, SLC6A3, SLFN11, SLIT3, SMAD5, SMARCA4, SMARCD1, SMARCD2, SMARCD3, SMO, SMOC2, SMPD1, SMPDL3A, SMTN, SNF8, SNX33, SORBS1, SOS1, SOSTDC1, SP100, SP3, SPAG7, SPARC, SPARCL1, SPATA20, SPCS3, SPG7, SPMIP1, SPRED1, SPRED2, SPRY1, SPRY4, SPRYD3, SRP72, SSBP3, SSPN, ST8SIA4, STAG2, STC1, STC2, STEAP4, STK17B, STX12, STXBP2, SUMF1, SUN2, SUOX, SWAP70, SYMPK, SYNGR1, SYNM, SYNPO, SYNPO2, TACC1, TADA3, TAF6, TANC1, TAOK3, TBC1D15, TBC1D2B, TBCD, TCF4, TCTN1, TEK, TERF2IP, TEX264, TFDP2, TGFB1, TGFB1I1, TGFBI, TGFBR2, TGIF1, THAP4, TIE1, TIMMDC1, TIPE1, TK2, TKFC, TLE3, TLR3, TLR4, TMCC1, TMCC3, TMEM109, TMEM115, TMEM139, TMEM204, TMEM252, TMEM45A, TMEM91, TMEM94, TMEM98, TMOD2, TMTC1, TMUB1, TMX1, TMX3, TNFAIP3, TNFRSF12A, TNFSF13, TNIP1, TNKS2, TNS1, TNS2, TNS3, TOMM34, TOR1AIP1, TP53I11, TP53I13, TPCN1, TPD52L1, TPK1, TPRN, TRAF4, TRAF7, TRAM2, TRAPPC1, TRIB2, TRIP6, TRPM4, TSPAN14, TSPAN9, TTC7A, TUFM, TWF2, TXNDC15, UACA, UAP1, UBA5, UBAC2, UBC, UBE2D2, UBE2I, UBE2J1, UBE3A, UBTF, UFL1, UFM1, UMOD, UNC5B, UPB1, UQCRC1, URGCP, USO1, USP19, UTRN, VAC14, VARS1, VARS2, VASH1, VEGFA, VIRMA, VPS25, VPS4A, VWA1, VWF, WAC, WASF2, WDFY1, WDR6, WDR90, WIPF1, WIPI1, WIPI2, WNT5A, WWC2, YEATS2, YIPF5, YME1L1, ZDHHC12, ZDHHC20, ZEB1, ZEB2, ZMIZ2, ZNF24, ZNF385B, ZNF395, ZNF532, ZNF629, ZNF704, ZNF768, ZNFX1

Column: mmc2.xlsx-Kidney-Small
Genes (989): A2M, ABCB1, ABCB8, ABCC9, ABHD11, ABHD14B, ABR, ACAA1, ACAD10, ACADVL, ACAN, ACAP3, ACKR3, ACSS2, ACTA2, ACTG2, ACTR2, ACVRL1, ADAMTS4, ADAMTS5, ADCY3, ADCY5, ADGRA2, ADGRA3, ADGRF5, ADGRL4, ADM, ADORA1, ADSS1, AFAP1L1, AGTRAP, AIF1L, AKR1B10, AKR1C1, AKR1C2, AKT2, ALDH2, ALDH3B1, ALDOC, ALKBH7, ALPL, ALS2CL, AMACR, AMBP, AMD1, ANAPC11, ANGPT2, ANGPTL2, ANGPTL4, ANKS3, ANO1, ANO6, ANTXR1, ANTXR2, ANXA11, ANXA3, ANXA6, AOC3, AP1G2, AP1S1, APBB2, APEH, APLN, APLNR, APOL3, APOL6, APOLD1, ARAP3, ARCN1, ARF5, ARFGAP1, ARFRP1, ARHGAP18, ARHGAP27, ARHGAP31, ARHGAP42, ARHGEF15, ARHGEF17, ARL15, ARL2, ARPC1B, ARRDC1, ARRDC3, ARSA, ASAP1, ASRGL1, ATG4B, ATG9A, ATL3, ATP13A1, ATP2B4, ATP5MC1, ATP5MF, ATP5PD, ATP6V0A1, ATP6V0E2, AXIN1, B3GNT2, BAMBI, BAP1, BARX2, BAX, BBLN, BCL2L1, BCL6B, BDKRB2, BICDL1, BIN1, BIVM, BLVRA, BMPR2, BSG, BST2, BTNL9, BUD23, C1QL1, CA9, CACFD1, CACNA1H, CADM4, CALCRL, CALD1, CAPG, CAPN1, CAPN5, CARD10, CARS2, CAV1, CAVIN2, CCDC14, CCDC198, CCDC3, CCDC57, CCND1, CCNY, CCS, CD248, CD34, CD36, CD93, CDC50A, CDC73, CDH13, CDH5, CDK10, CDK18, CDK5RAP3, CDR2, CEMIP2, CEP170B, CES3, CETN2, CHLSN, CHMP1A, CHST15, CHST2, CHSY1, CIAO3, CIAPIN1, CISD3, CLCN7, CLDN1, CLDN3, CLDN4, CLDN7, CLEC14A, CLEC3B, CLUH, CNN1, CNN3, CNP, CNTN6, COA3, COASY, COG8, COL14A1, COL15A1, COL1A2, COL23A1, COL4A1, COL4A2, COL5A2, COL5A3, COMMD4, COPG2, COPS6, COQ4, CORO1B, COX7A1, COXFA4L2, CP, CPE, CPNE2, CPXM2, CREB5, CRIM1, CRLS1, CRMP1, CRTC3, CRYAB, CSGALNACT1, CSNK1A1, CSNK1D, CSPG4, CSRP2, CTSC, CTSO, CTTN, CUEDC1, CUX1, CYBA, CYBRD1, CYP24A1, CYP2J2, CYP3A5, CYP4A11, CYTH2, CYYR1, D2HGDH, DAAM2, DBNDD1, DCBLD2, DCHS1, DDAH2, DDR2, DDX56, DDX60, DECR2, DEF8, DENND5A, DEPP1, DHX30, DIAPH2, DIPK2B, DKK3, DLC1, DLL4, DNAH11, DNAJC3, DNM1, DNPH1, DOCK11, DOCK6, DOCK9, DPEP1, DPYSL3, DR1, DTD1, DUS1L, DUSP1, DYNC2I2, DYNC2LI1, DYNLT1, DYSF, EBF1, EDN1, EDNRA, EFCAB14, EGFR, EGLN1, EGLN3, EIF6, ELAC2, ELF3, ELK3, ELMO1, EMC1, EMCN, EMP2, ENG, ENKD1, ENPEP, ENPP1, ENPP2, ENPP3, ENTPD1, ENTPD6, ENTREP2, EPAS1, EPB41L1, EPS8L2, ERAL1, ERBB2, ERG, ERGIC1, ERO1A, ERP29, ERRFI1, ESAM, ESM1, ETS1, EVPL, F2R, F2RL3, F8, FAAP100, FABP7, FAM13A, FAM171A1, FAM234A, FAM50A, FASTK, FASTKD4, FBN1, FBXL3, FBXL5, FCN3, FCSK, FEM1B, FERMT2, FGD5, FGFR4, FGG, FHIP2B, FILIP1L, FKBP9, FLI1, FLII, FLRT3, FLT1, FLT4, FLYWCH1, FMNL3, FOLH1, FOXC1, FOXJ3, FOXN3, FRMD3, FRZB, FTCD, FTO, FTSJ3, FUNDC2, FXYD6, FYTTD1, G3BP1, G6PC3, G6PD, GAA, GABRE, GALE, GALNT11, GALNT15, GALNT18, GASK1B, GATD1, GBP1, GBP4, GFUS, GGA1, GIGYF1, GIMAP4, GIMAP6, GIMAP8, GIPC1, GIT2, GJA4, GJC1, GLB1, GLDC, GLIS2, GLOD4, GLS, GNG5, GNPTG, GOLGA8B, GPR176, GPR4, GPRC5C, GPS1, GPX1, GRB7, GRIK3, GSN, GSS, GSTK1, GUCD1, GUCY1A1, GUCY1A2, HBB, HDAC11, HECW2, HEG1, HEYL, HGD, HGS, HILPDA, HIP1R, HK1, HMCN1, HMGA1, HMGB3, HNF1B, HNMT, HOGA1, HOXA3, HP, HPCAL1, HS3ST1, HSD17B10, HSPA13, HSPBP1, HSPG2, IDO1, IDS, IFIT3, IFT140, IFT22, IGF2, IGFBP3, IGFBP5, IGFBP6, IL20RB, IL6ST, INHBA, INHBB, INPP4B, INSIG2, INSR, INTS1, IQCE, IQGAP1, IRAG1, IRF3, IRF5, ITGA1, ITGA4, ITGA5, ITGA6, ITGA8, ITGA9, ITGAV, ITGB1, ITGB6, ITGB8, ITIH5, ITPA, ITPKB, ITPR1, ITPRIP, ITPRIPL2, JAG1, JAM3, JCAD, JPT1, KANK2, KANSL3, KAT2A, KAT6A, KCNE3, KCNE4, KCNIP3, KCNN3, KCP, KDR, KIAA0040, KIAA1191, KIF12, KIF1C, KLF7, KLF9, KLHL5, KLK1, KRT80, LACTB2, LAMA4, LAMTOR2, LAMTOR4, LAMTOR5, LBH, LCN2, LDB2, LDHA, LDLRAD4, LEPROTL1, LGI4, LHFPL6, LIMCH1, LIMS1, LLGL2, LMAN1, LMF2, LMOD1, LOX, LOXL2, LRRC32, LRRC61, LRRC8C, LRRFIP2, LRRK2, LRRN4, LSM4, LTBP1, LTBP2, LTBR, LUC7L, LYG1, LYPLA2, LZTS1, MANBAL, MANEA, MAP2K1, MAP3K1, MAP3K20, MAP3K7CL, MAPK1, MAPKAPK3, MAPRE2, MARCHF9, MBNL2, MBOAT7, MCAM, MCM7, MCRS1, MCU, MED24, MEF2C, MEF2D, METRN, MFGE8, MFSD12, MGAT3, MGAT4B, MGST3, MID1IP1, MIEN1, MLXIPL, MMRN2, MOB3A, MOV10, MPST, MRPL12, MRPL28, MRPL41, MRPL52, MRPS21, MRPS25, MRPS7, MSRB1, MSRB3, MST1, MTUS1, MVK, MVP, MXI1, MYADM, MYCT1, MYH11, MYH9, MYLK, MYO1B, MYO5A, MYO7B, MYOF, NAA60, NAGLU, NAPSA, NBL1, NCAM1, NDRG1, NDST1, NDUFA11, NDUFB2, NDUFS6, NDUFS8, NES, NETO2, NEU1, NEURL1B, NFIX, NFKBIZ, NGFR, NID1, NID2, NIT2, NME1, NME3, NOTCH1, NOTCH3, NOTCH4, NPAS2, NPLOC4, NPTX2, NQO1, NR3C1, NRBP2, NRIP2, NRN1, NRP1, NRP2, NSMF, NUBP2, NXPH4, OAF, OAS2, OAZ2, OCIAD2, ODC1, OLFML2A, OLFML2B, ORMDL3, P2RY8, P4HA1, P4HA2, P4HTM, PABPC1L, PABPN1, PACS2, PAPLN, PAPPA, PARM1, PARP3, PARVA, PAX8, PCDH1, PCDH12, PCDH17, PCED1A, PCGF5, PCNX3, PCSK1N, PCSK6, PCYT2, PDAP1, PDE2A, PDE3A, PDE5A, PDGFB, PDGFRB, PDIA5, PDK1, PDK4, PDLIM5, PDZD2, PEA15, PEAK1, PEAR1, PECAM1, PECR, PFKFB3, PGF, PGGHG, PGK1, PHKA2, PHLDA1, PHPT1, PIEZO2, PIGQ, PIK3AP1, PIK3R3, PJA2, PLAAT3, PLCB1, PLCD3, PLEKHA2, PLEKHG1, PLEKHG2, PLEKHG3, PLEKHH2, PLN, PLOD1, PLOD2, PLPP1, PLPP2, PLPP3, PLVAP, PLXDC1, PLXNA2, PLXNB1, PLXND1, PNCK, PNKD, PNMA8A, PNPLA2, PNPLA6, PODXL2, POGLUT3, POLD2, POLDIP2, POLR2J, POLR2L, POR, PPFIA4, PPL, PPM1F, PPP1R12B, PPP1R14C, PPP1R16A, PPP1R1A, PPP1R3C, PRDM1, PREX2, PRIMA1, PRKCH, PRKX, PRRC1, PRSS23, PSMB3, PSMB6, PSMC5, PTGER3, PTH1R, PTHLH, PTK2, PTPRB, PTPRD, PURA, PVALB, QARS1, QKI, QTRT1, RAB34, RAB36, RAB6A, RABL6, RAMP2, RAMP3, RANGAP1, RAP1A, RAP1GAP2, RAP2A, RASGRP3, RASIP1, RASSF2, RASSF7, RBP4, RBP7, RC3H2, RCAN2, REEP3, RELN, REPIN1, RFLNB, RFNG, RGCC, RGS12, RHBDD2, RHEX, RHOJ, RHOT2, RHPN1, RMND5A, RNASE1, RNF114, RNF152, RNF186, ROBO4, ROCK1, ROMO1, RPS6KA1, S100A11, S1PR1, S1PR3, SACK1H, SAFB2, SARAF, SATB2, SBF1, SCAP, SCARB1, SCARB2, SCD, SCN4B, SCRN2, SDSL, SEC14L1, SEC24A, SEC24D, SEC31A, SELENOP, SEMA3B, SEMA4D, SEMA5B, SEMA6B, SEPTIN10, SEPTIN4, SERPINE1, SERPINI1, SETD7, SFRP2, SGSM2, SH2B1, SH2B3, SH2D3C, SH3BGRL, SH3BP4, SH3GLB1, SH3PXD2A, SHANK3, SHKBP1, SHMT1, SHROOM4, SHTN1, SIPA1L2, SLC12A2, SLC12A9, SLC25A11, SLC25A24, SLC25A29, SLC2A1, SLC2A13, SLC2A4RG, SLC2A5, SLC35B2, SLC35H1, SLC39A14, SLC39A4, SLC43A3, SLC44A4, SLC4A2, SLC52A2, SLC5A3, SLC66A2, SLC6A20, SLC6A3, SLC7A2, SLC8A1, SLFN11, SLIT3, SLPI, SMARCD1, SMARCD2, SMO, SMPD1, SMPDL3A, SNF8, SNRPB, SORBS1, SOSTDC1, SOX13, SP3, SPAG7, SPARC, SPARCL1, SPATA20, SPINT2, SPIRE1, SPMIP1, SPP1, SPPL2B, SPRED1, SPRED2, SPRY1, SPRY4, SPTLC3, SRC, SRPRB, SSH2, SSH3, SSNA1, ST8SIA4, STC1, STC2, STEAP4, STK25, STX12, STXBP1, STXBP2, SULT1C4, SWAP70, SYMPK, SYNM, SYNPO, SYNPO2, SYT11, TACC1, TADA3, TAF10, TAF6, TALDO1, TAX1BP3, TBC1D2B, TBCD, TBL1X, TBX2, TCF4, TCTN1, TEK, TEX264, TF, TFDP2, TFPI2, TGFB1, TGFB1I1, TGFBI, TGFBR1, TGFBR2, TGIF1, THY1, TIE1, TIMMDC1, TIPE1, TK2, TKFC, TKT, TLR3, TLR4, TM4SF18, TMCC1, TMCC3, TMED7, TMEM115, TMEM120A, TMEM123, TMEM139, TMEM178B, TMEM204, TMEM259, TMEM45A, TMEM98, TMOD2, TMTC1, TMUB1, TMX1, TNFAIP2, TNFRSF12A, TNFSF13, TNIK, TNS1, TNS2, TNS3, TOMM34, TOR1AIP1, TP53I11, TP53I13, TPCN1, TPD52L1, TPD52L2, TPK1, TPMT, TPRN, TRAF4, TRAM2, TRIB2, TRIM38, TRIP6, TSPAN1, TSPAN14, TSPAN33, TSPAN5, TSPAN7, TSPO, TST, TTC7A, TUFM, TXNDC15, UAP1, UBAC2, UBE2H, UGCG, UNC5B, UNC5CL, UNC93B1, UPB1, UQCRC1, USP40, UTRN, VAC14, VARS1, VARS2, VCL, VEGFA, VIRMA, VMP1, VPS25, VPS4A, VSTM4, VWA1, VWF, WDR6, WDR90, WDR91, WFDC2, WIPI1, WNT5A, WWC1, XPO5, YAP1, YIPF5, ZDHHC12, ZDHHC20, ZEB1, ZFHX3, ZMIZ2, ZNF106, ZNF385B, ZNF395, ZNF704, ZNF83

Column: mmc2.xlsx-Kidney-Duplicated
Genes (991): A2M, ABCB1, ABCB8, ABCC9, ABHD11, ABHD14B, ABR, ACAA1, ACADVL, ACAN, ACAP3, ACKR3, ACSS2, ACTA2, ACTG2, ACTR2, ACVRL1, ADAMTS4, ADAMTS5, ADCY3, ADCY5, ADGRA2, ADGRA3, ADGRF5, ADGRL4, ADM, ADORA1, ADRM1, ADSS1, AFAP1L1, AGTRAP, AIF1L, AKR1B10, AKR1C1, AKR1C2, AKT2, ALDH2, ALDH3B1, ALDOC, ALKBH7, ALS2CL, AMACR, AMBP, AMD1, ANAPC11, ANGPT2, ANGPTL2, ANGPTL4, ANKS3, ANO1, ANO6, ANTXR1, ANTXR2, ANXA11, ANXA3, ANXA6, ANXA7, AOC3, AP1G2, AP1S1, AP2A2, AP2B1, APBB2, APEH, APLN, APLNR, APOL3, APOL6, APOLD1, ARAP3, ARCN1, ARF5, ARFGAP1, ARFRP1, ARHGAP18, ARHGAP27, ARHGAP31, ARHGAP42, ARHGEF15, ARHGEF17, ARHGEF37, ARHGEF7, ARL15, ARL2, ARPC1B, ARRDC1, ARRDC3, ARSA, ASAP1, ASRGL1, ATG4B, ATG9A, ATL3, ATP13A1, ATP2B4, ATP5MC1, ATP5MF, ATP5PD, ATP6V0A1, ATP6V0E2, AXIN1, B3GNT2, BAG6, BAMBI, BAP1, BARX2, BAX, BBLN, BCAT2, BCL2L1, BCL6B, BDKRB2, BICDL1, BIN1, BIVM, BLVRA, BMPR2, BSG, BST2, BTNL9, BUD23, C1QL1, CA9, CACFD1, CACNA1H, CADM4, CALCRL, CALD1, CAP1, CAPN1, CAPN5, CARD10, CARS2, CAV1, CAVIN2, CBX3, CCDC198, CCDC3, CCDC57, CCND1, CCNY, CCS, CD248, CD2BP2, CD34, CD36, CD93, CDC50A, CDC73, CDH13, CDH5, CDK10, CDK18, CDK19, CDK5RAP3, CDON, CDR2, CEMIP2, CERK, CETN2, CHLSN, CHMP1A, CHMP4B, CHST2, CHSY1, CIAO3, CIAPIN1, CISD3, CLCN7, CLDN1, CLDN3, CLDN4, CLDND1, CLEC14A, CLEC3B, CLUH, CNN3, CNOT8, CNP, CNTN6, COA3, COASY, COG4, COG8, COL14A1, COL15A1, COL23A1, COL4A1, COL4A2, COL5A2, COL5A3, COMMD4, COPG2, COPS6, COQ4, CORO1B, COX7A1, COXFA4L2, CP, CPNE2, CPXM2, CREB5, CRIM1, CRKL, CRLS1, CRMP1, CRTC3, CRYAB, CSGALNACT1, CSNK1A1, CSNK1D, CSPG4, CSRP2, CTSC, CTSO, CTTN, CUEDC1, CUX1, CYBA, CYBRD1, CYP24A1, CYP2J2, CYP3A5, CYTH2, CYYR1, D2HGDH, DAAM2, DARS1, DAZAP1, DBNDD1, DCBLD2, DCHS1, DDAH2, DDR2, DDX54, DDX56, DDX60, DECR2, DEF8, DENND5A, DEPP1, DHX30, DIAPH2, DIPK2B, DKK3, DLC1, DLL4, DNAH11, DNAJC3, DNM1, DOCK11, DOCK6, DOCK9, DPEP1, DPM2, DPYSL3, DR1, DTD1, DTX3L, DUS1L, DUSP1, DYNC2I2, DYNC2LI1, DYNLT1, DYSF, EBF1, EDN1, EDNRA, EFCAB14, EGFR, EGLN1, EGLN3, EIF3B, EIF6, ELAC2, ELF3, ELK3, ELMO1, EMC1, EMP2, ENG, ENKD1, ENPEP, ENPP1, ENPP2, ENPP3, ENTPD1, ENTPD6, ENTREP2, EPAS1, EPB41L1, EPN1, EPS8L2, ERAL1, ERBB2, ERG, ERGIC1, ERO1A, ERP29, ERRFI1, ESAM, ESM1, ETS1, EVPL, EXOC5, F2R, F2RL3, F8, FAAP100, FABP7, FAM13A, FAM168A, FAM171A1, FAM234A, FAM50A, FASTK, FASTKD4, FAT4, FBN1, FBXL3, FBXL5, FCN3, FCSK, FEM1B, FERMT2, FGD5, FGFR4, FHIP2B, FKBP9, FLI1, FLII, FLRT3, FLT1, FLT4, FLYWCH1, FMNL3, FOLH1, FOXC1, FOXJ3, FOXN3, FRMD3, FRZB, FTCD, FTO, FTSJ3, FUNDC2, FUT8, FXYD6, FYTTD1, G3BP1, G6PC3, G6PD, GAA, GABRE, GALE, GALNT11, GALNT15, GALNT18, GASK1B, GATD1, GBP1, GBP4, GFUS, GGA1, GIMAP4, GIMAP6, GIMAP8, GIPC1, GIT2, GJA4, GJC1, GLB1, GLDC, GLIS2, GLOD4, GLS, GNB1, GNG5, GNPTG, GOLGA8B, GPR176, GPR4, GPRC5C, GPS1, GPX1, GRB7, GRIK3, GSN, GSS, GSTK1, GUCD1, GUCY1A1, GUCY1A2, HBB, HDAC11, HECW2, HEG1, HEYL, HGD, HGS, HILPDA, HIP1R, HK1, HMCN1, HMGA1, HMGB3, HNF1B, HNMT, HNRNPA2B1, HOGA1, HOXA3, HP, HPCAL1, HS3ST1, HSD17B10, HSPA13, HSPBP1, HSPG2, IDO1, IDS, IFIT3, IFNAR1, IFT140, IFT22, IGFBP3, IGFBP5, IGFBP6, IL6ST, INHBA, INHBB, INPP4B, INSIG2, INSR, INTS1, IQCE, IQGAP1, IQSEC1, IRAG1, IRF5, ITGA1, ITGA4, ITGA5, ITGA8, ITGA9, ITGAV, ITGB1, ITGB8, ITIH5, ITPA, ITPKB, ITPR1, ITPRIP, ITPRIPL2, JAG1, JAM3, JCAD, JMJD8, JPT1, KANK2, KANSL3, KAT2A, KAT6A, KCNE3, KCNE4, KCNN3, KCP, KDR, KIAA0040, KIAA1191, KIF12, KIF1C, KLF7, KLF9, KLHL5, KRT80, LACTB2, LAMA4, LAMTOR2, LAMTOR4, LAMTOR5, LBH, LCN2, LDB2, LDHA, LDLRAD4, LEPROTL1, LGI4, LHFPL6, LIMS1, LLGL2, LMF2, LOX, LOXL2, LRRC32, LRRC61, LRRC8C, LRRFIP2, LRRN4, LSM4, LTBP1, LTBP2, LTBR, LUC7L, LYG1, LYPLA2, LZTS1, MANBAL, MANEA, MAP2K1, MAP3K20, MAP3K7CL, MAPK1, MAPKAPK3, MAPRE2, MBNL2, MBOAT7, MCAM, MCM7, MCRS1, MCU, MED24, MEF2C, MEF2D, METRN, MFGE8, MFSD12, MGAT3, MGAT4B, MGST3, MID1IP1, MIEN1, MLF2, MLXIPL, MMRN2, MOB3A, MOV10, MPST, MRPL12, MRPL28, MRPL41, MRPL52, MRPS21, MRPS25, MRPS7, MSRB1, MSRB3, MST1, MTCH1, MTUS1, MVK, MVP, MYADM, MYCT1, MYH11, MYH9, MYLK, MYO1B, MYO5A, MYO7B, MYOF, NAA60, NAGLU, NBL1, NCAM1, NCOA1, NDRG1, NDST1, NDUFA11, NDUFB2, NDUFS6, NDUFS8, NELFCD, NETO2, NEU1, NEURL1B, NFIX, NFKBIZ, NGFR, NID1, NID2, NIT2, NME1, NOTCH1, NOTCH3, NOTCH4, NPAS2, NPLOC4, NPTX2, NR3C1, NRBP2, NRIP2, NRN1, NRP2, NSMF, NUBP2, NUP153, NXPH4, OAF, OAS2, OAZ2, OCIAD2, ODC1, OLFML2A, OLFML2B, ORMDL3, P2RY8, P4HA1, P4HA2, P4HTM, PABPC1L, PABPN1, PACS2, PANK3, PAPLN, PAPPA, PARM1, PARP3, PARVA, PAX8, PCDH12, PCDH17, PCED1A, PCGF5, PCNX3, PCSK1N, PCSK6, PCYT2, PDAP1, PDE2A, PDE3A, PDE5A, PDGFB, PDGFRB, PDIA5, PDK1, PDK4, PDLIM5, PDZD2, PEA15, PEAK1, PEAR1, PECAM1, PECR, PFKFB3, PGF, PHKA2, PHLDA1, PIEZO2, PIGQ, PIK3AP1, PIK3R3, PINK1, PIP4K2A, PJA2, PLCB1, PLCD3, PLEKHA2, PLEKHG2, PLEKHG3, PLN, PLOD1, PLOD2, PLPP1, PLPP2, PLPP3, PLVAP, PLXDC1, PLXNB1, PLXND1, PMPCA, PNCK, PNKD, PNMA8A, PNPLA2, PNPLA6, PODXL2, POGLUT3, POLD2, POLDIP2, POLR2J, POLR2L, POR, PPFIA4, PPM1F, PPP1R12B, PPP1R14C, PPP1R16A, PPP1R1A, PPP1R3C, PPP4R3B, PRDM1, PREX2, PRIMA1, PRKCH, PRKX, PRMT2IP, PRRC1, PRSS23, PSIP1, PSMB3, PSMB6, PSMC5, PTGER3, PTH1R, PTHLH, PTK2, PTPN23, PTPRB, PURA, QARS1, QKI, RAB34, RAB36, RAB6A, RABL6, RAMP2, RAMP3, RANGAP1, RAP1A, RAP1GAP2, RAP2A, RASGRP3, RASIP1, RASSF2, RASSF7, RBP4, RBP7, RC3H2, RCAN2, REEP3, RELN, REPIN1, RFLNB, RFNG, RGCC, RHBDD2, RHEX, RHOJ, RHOT2, RHPN1, RMND5A, RNASE1, RNF114, RNF152, RNF186, ROBO4, ROCK1, ROMO1, RPS6KA1, RPTOR, RRBP1, S1PR1, S1PR3, SACK1H, SAFB2, SAP30L, SARAF, SATB2, SBF1, SCAP, SCARB1, SCARB2, SCD, SCN4B, SCRN2, SDSL, SEC14L1, SEC24A, SEC24D, SEC31A, SELENOP, SEMA3B, SEMA4D, SEMA5B, SEPTIN10, SEPTIN4, SERINC3, SERPINI1, SETD7, SFRP2, SH2B1, SH2B3, SH2D3C, SH3BGRL, SH3BP4, SH3GLB1, SH3PXD2A, SHANK3, SHKBP1, SHROOM4, SHTN1, SIPA1L2, SLC12A2, SLC12A9, SLC25A11, SLC25A24, SLC25A29, SLC2A1, SLC2A13, SLC2A4RG, SLC2A5, SLC35B2, SLC35H1, SLC39A4, SLC41A3, SLC44A4, SLC4A2, SLC52A2, SLC5A3, SLC66A2, SLC6A20, SLC6A3, SLC7A2, SLC8A1, SLFN11, SLIT3, SMAD5, SMARCD1, SMARCD2, SMG5, SMO, SMPD1, SMPDL3A, SNF8, SNRPB, SNRPN, SORBS1, SOSTDC1, SOX13, SP3, SPAG7, SPARC, SPARCL1, SPATA20, SPINT2, SPIRE1, SPMIP1, SPP1, SPRED1, SPRED2, SPRY1, SPRY4, SPTLC3, SRC, SRPRB, SSH2, SSH3, SSNA1, ST8SIA4, STAG2, STC1, STEAP4, STK25, STX12, STXBP2, SUOX, SWAP70, SYMPK, SYNM, SYNPO, SYNPO2, SYT11, TACC1, TADA3, TAF10, TAF15, TAF6, TALDO1, TBC1D2B, TBCD, TBL1X, TBX2, TCF4, TCTN1, TEK, TEX264, TFDP2, TFPI2, TGFBI, TGFBR1, TGFBR2, TGIF1, THRAP3, THY1, TIE1, TIMM50, TIMMDC1, TIPE1, TK2, TKFC, TKT, TLN1, TLR3, TLR4, TM4SF18, TMCC1, TMCC3, TMED7, TMEM115, TMEM120A, TMEM123, TMEM139, TMEM178B, TMEM204, TMEM259, TMEM45A, TMEM98, TMOD2, TMTC1, TMUB1, TMX1, TNFAIP2, TNFRSF12A, TNIK, TNS1, TNS2, TNS3, TOMM34, TOR1AIP1, TP53I11, TP53I13, TPCN1, TPD52L1, TPD52L2, TPK1, TPMT, TPRN, TRAF4, TRIB2, TRIM38, TRIP6, TSPAN1, TSPAN14, TSPAN17, TSPAN33, TSPAN5, TSPAN7, TSPO, TST, TTC7A, TUBGCP2, TUFM, TWF2, TXNDC15, UAP1, UBA2, UBAC2, UBC, UBE2B, UBE2H, UBE2I, UGCG, UNC5B, UNC5CL, UNC93B1, UPB1, UQCRC1, USP40, USP5, UTRN, VAC14, VARS1, VARS2, VCL, VEGFA, VIRMA, VMP1, VPS25, VPS4A, VSTM4, VWF, WDR6, WDR90, WFDC2, WIPI1, WNT5A, WWC1, XPO5, YAP1, YIPF5, ZC3H13, ZDHHC12, ZDHHC20, ZEB1, ZFHX3, ZFR, ZMIZ2, ZNF106, ZNF385B, ZNF395, ZNF704
